Paper: PMC13554215
Source: Rummagene, which extracts columns of genes from supplementary tables. Genes are given as human symbols even where the study used another organism, and not in the table's order.

Column: 41398_2026_4198_MOESM2_ESM.xlsx-Supplementary_Data_File_1-Unnamed_1
Genes (629): KRR1, NAPEPLD, FAM163A, EDEM1, PRICKLE1, SCARB2, SEC24B, ANO1, ACSL6, OVOL2, DIO2, ECHDC3, ATP8B4, SLC10A2, IL9, EGR1, FEZ1, TRPM1, MPDZ, ATXN7L1, BCAM, DAB1, DCUN1D5, CLMN, GTF2H3, ERBB4, ACE, FRMD4A, DEK, PCSK6, APH1B, MSR1, BFSP2, C1S, BSG, MLN, ALPK2, FANCD2OS, CCR5, FERMT2, ADAMTS1, C12orf75, S1PR3, LEMD2, THSD7A, CPS1, DOC2A, DIRAS2, GPR180, KBTBD8, SUCLG2, VAT1L, NAALADL2, MS4A4E, NOTCH1, BCL3, DAPL1, AHNAK, EXOC4, GLIS3, SOX14, UTS2B, MGME1, FARSB, CRHR1, KAT8, ATP8A2, BDH1, UGT1A10, PCNX1, MUC15, NME8, MGMT, ANXA13, REEP2, CCR2, NEGR1, CAMSAP1, IGH, LINC02210-CRHR1, FSTL5, TSPOAP1, NALF1, MEIKIN, OARD1, RNF6, SYK, NXN, DSCAM, WDR12, SAP30L, COL23A1, BMP1, TGM6, APOC4, GRIK3, KSR2, FST, RIN3, PTK2B, HDAC9, LUZP2, SYNGAP1, TAS2R5, WWOX, SDR9C7, PAX5, ALPK3, ATP5F1C, PLCG2, TBXAS1, PIK3R1, MBOAT1, CYLC2, USP50, GRN, THSD4, SLCO3A1, NTF3, LIPC, ANKH, HRK, KRT5, RHOBTB2, NFIB, TENM4, ANKRD31, RBMS3, API5, SNX1, LIN28B, TRIP4, PATE3, ABCB1, OPLAH, MID1, PLEC, PARVB, AGAP1, OSBPL7, AKR7A3, RERGL, RASSF5, JPH3, NUAK1, SORD, ABCG1, TSPAN14, BAALC, SHANK2, ARID1B, ADAMTS4, MRPL39, PPP1R3B, GPR156, CELF2, MAN2A1, CR1, ADARB2, ST6GAL1, KDM4B, ENOPH1, TACR3, TMEM94, TTLL7, GABRG3, DLC1, FBXL13, MTIF2, KCNV2, MYO16, TNFSF13, VLDLR, MEF2C, NEBL, SLMAP, WDR70, MMP13, ELMO1, SLC26A1, SORBS2, MEGF10, MAP4K4, MAPT, ARRDC4, MSRA, MOBP, SFSWAP, EFNA5, LHX1, CD33, POLN, COBL, TNFAIP8, TRPC6, RAB20, HS3ST5, SH2D4B, GPC6, CLASRP, CTIF, MBD3, BCHE, FAM240B, RBFOX1, SETX, SMOX, AOX1, ATOSA, ARK2C, IQCK, IDUA, ITGB1BP1, RAPGEF6, SRGAP3, PRKG1, MMP12, RELN, MPZL1, LIMS2, TRAPPC6A, ZNF592, COL25A1, ROR2, FANCD2, PDS5B, NR2F2, VSTM2A, ANKRD22, CCDC134, CSMD1, TBC1D16, SLC4A1AP, CNTN1, PROSER1, MS4A6A, ZNF280C, IGF1R, CLPTM1, CLU, C5orf22, SHC3, ANKRD55, ANTXR1, BCKDK, ADGRL2, SIPA1L2, IGSF23, STAU2, SELENOO, TREML2, BORCS5, SLC6A3, CEACAM16, SETD7, HSPA9, PDCD4, FAT3, PDZD2, LCORL, C11orf65, SENP7, C17orf107, ST18, TSHZ2, ANO4, IL19, SELP, FAM135B, CEACAM20, SORT1, CTNNA2, ABCA8, ABCA7, CTSH, REXO1, TRANK1, SHE, FNIP1, EGLN3, ERN1, SPATC1, BIN1, TMEM106B, RASGEF1C, RRAS2, ARFGEF2, PLEKHA1, GPC5, KCNN3, IL34, LNX1, ALCAM, PPP1R37, TUSC3, CEP63, CFAP74, SCIMP, HLA-DRB5, HAVCR2, NDUFAF6, GALNT2, NCS1, CCR3, ADAR, PUM3, TMEM132D, CCDC85C, BICRA, GABBR2, HLA-DRB1, HLA-DQA1, DYNC1I1, CACNA2D3, HECW1, WDR81, TOP1, CIBAR1, BCAR3, USP6NL, TANC2, HMGA2, SCAPER, SPI1, TRH, ATP2C1, IRF6, SLC28A1, NDUFA12, DNAH6, DISC1, TNXB, TENM2, RBCK1, NDUFAF7, PCDH11X, PILRA, PDE1A, UMAD1, NARS2, GRIN3B, LRAT, PRSS36, SPSB1, ZNF12, IRAK1BP1, AGRN, TPCN1, SORL1, FAM20C, SMIM45, CACNA1G, CEP295NL, CNTNAP2, NCR2, PPIL2, DCHS2, ARMH4, GMNC, LOXHD1, MOB3B, KLHL4, MKI67, SFT2D2, EFL1, ETF1, TSPAN13, NSG2, KIR3DL2, SLC9A7, USH2A, ZCWPW1, AFF1, ICA1, IL21, UNC5CL, TNFSF12-TNFSF13, AGT, ISYNA1, EPHA1, TECTA, PAX2, PRDM2, NCK2, ADAMTS9, TPCN2, POLG, LTF, CLEC3B, RSPO4, BMPER, PRRC2C, RFC3, MAPK7, BANK1, PEX6, CD2AP, ZFP3, HS3ST1, CDON, JAZF1, SLC25A48, CCDC50, ANO3, HBEGF, DROSHA, CIMAP3, APOC1, ACER3, PPIAP59, GAB2, FUT8, MTM1, KCNQ3, ENAH, CENPP, MAD1L1, KCNE2, PRKCB, MTHFD1L, TNRC6A, FAM47E, UGT1A8, NFIC, MS4A2, ATM, PCSK5, PVR, TREM2, GLIPR1, PICALM, NPVF, GNG2, UNC5D, AP2A2, STK32B, SERINC5, MECOM, PCED1B, SLC38A1, TDRD10, MROH1, ALDH1A2, ARHGAP20, DVL2, TOMM40, SASH1, AMPH, CAMK4, IMMP2L, CDH1, EPC2, TTC5, GPR141, CHRNE, TIAM2, CNTNAP4, RHOH, MCTP2, F2, TNIP1, SDK1, GOLIM4, TRDN, SPPL2A, ELL, CKAP5, KCTD8, DSG2, TIMP3, ARHGAP45, TP53INP1, MRC1, NKAIN2, MS4A4A, PDE4D, APP, PRTG, RDX, ARL17B, MMP3, PHF21B, NEK10, NBAS, SP6, ADAMTS20, SQSTM1, CHD2, MTSS2, PKNOX2, ZNF224, BCAS3, ICA1L, PCDH7, SLC24A4, CYB561, RHBDF1, MME, DGKI, MAP7D3, NSF, CBLC, PIK3C2G, PDE7B, KAZN, ADSS2, SNRK, SLC2A4RG, RPS6KA2, ITGA6, PCDH9, RNFT2, MED12L, HDAC5, MARK4, ADGRG4, SLC14A2, EPOP, CDC42SE2, ABCA1, NHLRC3, DMXL1, TRIQK, CDKL1, AKAP12, MKLN1, RNF214, CASS4, IL6R, SESTD1, TAFA5, SCFD2, CRADD, BLOC1S3, APOC2, ITGA1, CHRNA2, SYNPR, TFEB, TMCO4, MAF, SHARPIN, PLPP4, SPPL2C, DENND3, HESX1, BZW2, OR2B2, MRPL10, SIGLEC11, NIT2, STK24, PSMF1, IQGAP2, FBXL7, CLNK, CDKN2A, MSX2, RNF130, CCRL2, SCN2A, ADAM10, KDM3B, TUBG2, HID1, UBE2D2, CDR2L, CLDN18, TMOD1, ANAPC1, SLC2A14, EXOC3L2, PLEKHG1, BLNK, NRXN1, NTM, TIMP2, SPON1, MACROD2, KANSL1, INPP5D, MS4A3, CTSB, ARSI, CELF1, CADM2, APOE, MS4A6E, PFDN1, HMCN1, PSMA1, CCZ1B, TRIM56, FBXO40, WNT3, KLF16, MYO15A, ABI3, VRK3, SLC2A8, SSBP4, CXCL14, ACKR2, UBE2Q1, NECTIN2, PRKD3, ATG2A, PLIN2, SLC4A8, ALDH4A1, FMN2, MYO1C, OSBPL1A, C12orf42, CYCS, TENT5A, COL4A2, FMN1, PLCL1, SYN3, GCNT3, DSCAML1, EDIL3, NCKAP5, TRMO, CYP8B1, ANGPT4, RASSF8, PTK7

Column: 41398_2026_4198_MOESM2_ESM.xlsx-Supplementary_Data_File_1-Unnamed_2
Genes (241): ATP13A4, DCC, TERF1, PRKCD, CNNM2, SOX5, INSYN1, HOXD13, PPP1R16B, VRK2, SOX6, TAMALIN, CNOT4, ZNF391, ARL17B, ERBB4, QSER1, RAPSN, SPRY2, KCNG2, ZDHHC21, PAX5, TRIM55, GABBR1, SGIP1, PIPOX, RALGPS1, H3C12, CLP1, SIM1, ABT1, TOX, GNAO1, SAMD3, LHX2, SEMA3E, MSRA, WARS2, TENM2, LTBP3, FHIT, CLCC1, CXCR5, TMEM106B, TDRD9, TCF4, LUZP2, PER1, CELF4, SGCZ, MS4A1, BTN3A1, ELAVL4, NRXN1, SLC12A5, SLC6A15, H4C8, SPAG17, LTB, GRIA1, SAMD5, ANKK1, RAB27B, PCDHA6, HS6ST3, TNXB, SORCS3, KIF1A, YLPM1, MKLN1, USP3, TMCO5A, SLC44A5, ZNF536, SPPL3, STK24, TSHZ2, CYSTM1, FOXP2, ZKSCAN8, TRAF3, LHX8, FADS2, EP300, ASIC2, XKR6, CCDC68, TLR4, CHADL, KIF2A, RSRC1, NOL4, DCDC2, RNF19A, TMPRSS5, ELAVL2, CACNA1E, PCDHA1, PCDHA2, DCDC1, CTTNBP2, FURIN, PPIL1, LNPK, CDH13, THSD7A, ERCC4, TKT, C6orf118, ZBTB20, PRR16, LSM8, PCDHA3, PCDH9, IGSF6, P2RX7, LMTK1, LZTS1, THRA, RBMS3, ARL3, SNX29, ZNF184, TBX15, ENPP6, PTCH1, TMEM161B, KIF15, MED24, RBFOX1, TAOK3, ARB2A, FSHR, DAGLA, ADGRG6, HIVEP2, OR2J2, NAA11, LYZL1, TAL1, FBXL17, GRM7, ZCCHC7, CERS6, SLC18A1, DRD2, C16orf78, GALNT2, CNTN5, STMND1, NEK6, B3GLCT, NRDC, TRMT10C, ENTREP2, ZMYND8, TAP2, NLGN1, PCDHA5, RNF103, H3C11, ASTN1, ATP6V1B2, ASCC3, METTL9, ABCF1, SEMA6D, LSAMP, HSPE1, FCF1, MDGA2, NALCN, PALS2, ZSCAN12, RASGEF1A, GPM6A, CHMP3, PCDHA4, NRG1, GTF2IRD1, HTT, CCDC73, RASGRP1, MAD1L1, MTHFD1, CYP7B1, ADARB1, MAK, CDH9, AADAT, MYH15, RERE, SHISA9, NR4A2, IFT81, ASTN2, AREL1, SLC15A5, FAM120A, PCLO, DAND5, LY86, BMERB1, IGIP, DENND1A, CHORDC1, HMGN4, GRIK3, CHD6, MRPL46, TMEM132B, ARFGEF2, MOB4, CHSY3, CNTNAP5, FADS1, KDM4B, ZNF638, NCOA5, ESR1, SP4, PMFBP1, RSPH14, ASXL3, B4GALNT4, RTN1, KLC1, BAIAP2, SLC30A9, CELF2, NKAIN2, NTRK2, NBAS, GRM5, GIGYF2, LRFN5, CCSER1, TUSC1, NPAS3, COP1, KLHDC8B

Column: 41398_2026_4198_MOESM2_ESM.xlsx-Supplementary_Data_File_4-Unnamed_1
Genes (9): RERE, CHMP3, EP300, FURIN, SLC12A5, ZNF184, TSHZ2, STK24, PIPOX

Column: 41398_2026_4198_MOESM2_ESM.xlsx-Supplementary_Data_File_4-Unnamed_9
Genes (39): CNNM2, CHADL, TMEM106B, ACTR5, PCDHA6, AREL1, HMGN4, CHORDC1, PALS2, LRFN5, CYP7B1, ZKSCAN8, MFAP3L, CDH9, TRIM8, ANKK1, SPPL3, DCC, ACADS, MED24, TSHZ2, TYW3, RAB27B, CYSTM1, CDH13, FADS1, COP1, PCDHA2, H4C8, BTN3A1, DAGLA, CHMP3, CTTNBP2, TENM2, MYH15, ADARB1, DCDC2, SLC12A5, B4GALNT4

Column: 41398_2026_4198_MOESM2_ESM.xlsx-Supplementary_Data_File_4-Unnamed_16
Genes (42): H4C8, PCDHA6, SLC12A5, INSYN1, CTTNBP2, AREL1, CDH9, PCDHA2, CDH13, LRFN5, ZKSCAN8, HMGN4, CHMP3, PALS2, ACADS, DCC, SPPL3, CHADL, DAGLA, CNNM2, CYP7B1, TSHZ2, RAB27B, TYW3, FADS1, CYSTM1, DCDC2, BTN3A1, ADARB1, RALGPS1, CHORDC1, MED24, COP1, ANKK1, TENM2, MYH15, ACTR5, B4GALNT4, TMEM106B, TRIM8, MFAP3L, ARL3

Column: 41398_2026_4198_MOESM2_ESM.xlsx-Supplementary_Data_File_4-Unnamed_23
Genes (44): PCDHA3, B4GALNT4, CYSTM1, SLC12A5, WARS2, CDH9, ZKSCAN8, COP1, ADARB1, SEMA6D, CYP7B1, CHMP3, HMGN4, CNNM2, PCDHA6, MED24, SPPL3, TSHZ2, PCDHA4, DCDC2, LRFN5, MYH15, RAB27B, TENM2, H4C8, ACADS, PALS2, CHADL, ARL3, TRIM8, MFAP3L, CTTNBP2, DAGLA, FADS1, RALGPS1, BTN3A1, CHORDC1, CDH13, ACTR5, INSYN1, DCC, AREL1, TMEM106B, TYW3

Column: 41398_2026_4198_MOESM2_ESM.xlsx-Supplementary_Data_File_5-Unnamed_1
Genes (32): CR1, CLASRP, UBE2Q1, CTSB, CDC42SE2, MYO16, PRSS36, ABCA1, CLU, CEP63, APH1B, IGSF23, POLG, ACE, APOC4, CTSH, TRAPPC6A, PPP1R37, NECTIN2, CD2AP, APOC2, GRN, TSPAN14, APOE, BIN1, EXOC3L2, TOMM40, PVR, CASS4, SORD, RASGEF1C, IDUA

Column: 41398_2026_4198_MOESM2_ESM.xlsx-Supplementary_Data_File_5-Unnamed_9
Genes (72): PRSS36, BMP1, KAT8, TP53INP1, PVR, CMIP, CR1, CASS4, CHRNE, ACSL6, EGFR, IRF6, SLC2A8, UBXN4, FAM163A, APOC1, BLOC1S3, ANKRD31, BDH1, LCORL, DCC, BIN1, CENPP, RBCK1, GPX4, CD2AP, SCARA3, TMEM106B, KANSL1, SPPL2A, CYB561, C1GALT1, WNT3, ADAMTS20, TOMM40, ABCA1, RIN3, POLR2E, RNF138, CDKL1, MEIKIN, RASGEF1C, CTSH, BLNK, POLG, TRAPPC6A, RAPGEF6, APOC4, APOC2, SPPL2C, SCAPER, HTR1E, GLIPR1, PILRA, ARL17A, TSPAN14, ADAM10, SELENOO, MRPL39, CLPTM1, ZCWPW1, MAPT, NECTIN2, ARSI, TREM2, NDUFAF7, LMOD3, MS4A4A, ACE, MGMT, ELL, NSF

Column: 41398_2026_4198_MOESM2_ESM.xlsx-Supplementary_Data_File_5-Unnamed_16
Genes (76): ABCA1, ADAM10, SPPL2C, TREM2, CMIP, SELENOO, BLOC1S3, CD2AP, TSPAN14, TRAPPC6A, ACSL6, MGMT, CHRNE, FAM163A, TMEM106B, PILRA, RBCK1, BMP1, ZCWPW1, SCARA3, RASGEF1C, ELL, HTR1E, KANSL1, IL34, NSF, CTSH, ANKRD31, APOC2, PPP1R37, GPX4, MEIKIN, NECTIN2, UBXN4, CDKL1, ARL17A, ARSI, SPPL2A, C1GALT1, POLR2E, POLG, APOC4, RAPGEF6, IRF6, CR1, APOC1, SLC2A8, CENPP, GLIPR1, MRPL39, ANKH, KAT8, CLPTM1, BLNK, GNG2, ADAMTS20, CYB561, BDH1, MS4A4A, BIN1, LMOD3, TOMM40, WNT3, PVR, RIN3, CASS4, PRSS36, RNF138, NDUFAF7, LCORL, MAPT, SCAPER, TP53INP1, DCC, EGFR, ACE

Column: 41398_2026_4198_MOESM2_ESM.xlsx-Supplementary_Data_File_5-Unnamed_23
Genes (68): TOMM40, FAM163A, ABCA1, IL34, C1GALT1, RBCK1, DCC, GLIPR1, CDKL1, NDUFAF7, RNF138, BDH1, KAT8, MGMT, MAPT, SCARA3, ZCWPW1, CYB561, PPP1R37, RASGEF1C, TSPAN14, BMP1, TRAPPC6A, NECTIN2, YWHAQ, HTR1E, ANKH, TP53INP1, GNG2, KANSL1, TNFAIP8, GPX4, RIN3, APOC2, CD2AP, CMIP, RAPGEF6, UBXN4, PVR, SCAPER, CTSH, LCORL, MRPL39, CENPP, TMEM106B, ACSL6, WNT3, POLR2E, ACE, MS4A4A, SELENOO, CLPTM1, BLOC1S3, EGFR, ELL, KRR1, NSF, ARL17A, TREM2, AGT, POLG, PILRA, BIN1, BLNK, ADAM10, SPPL2A, APOC1, SLC2A8

Column: 41398_2026_4198_MOESM2_ESM.xlsx-Supplementary_Data_File_6-Unnamed_1
Genes (47): SDCCAG8, ACTR5, AS3MT, PPARGC1A, RASSF1, TM6SF2, NGEF, DDHD2, FRY, MAU2, SPCS1, MMD, PJA1, DOC2A, CEBPZ, SETD6, DPYD, FUT9, PAK6, ANKRD45, GLYCTK, RASIP1, SP4, ANKRD63, MRTFA, SETD7, CRTC2, ZFYVE21, CYP17A1, PCDHA4, IK, FURIN, JAM3, B3GAT1, HLA-DMB, EDEM3, GALNT2, MEF2B, ZNF823, TTLL1, NT5C2, MDK, NSD3, MINDY2, ZDHHC8, GATAD2A, FES

Column: 41398_2026_4198_MOESM2_ESM.xlsx-Supplementary_Data_File_6-Unnamed_9
Genes (277): KCNQ5, SRR, CD14, BDH2, ZNF804A, RBM26, QPCT, SLC25A17, RANBP10, MTRFR, ORC5, IMMP2L, FUT9, RFTN2, PCDHA2, HYAL3, DPP4, KANSL1, RFT1, SLC5A7, CSDC2, SNX19, ZNF407, PLXNA2, MYBPC3, MMAB, CNRIP1, PCDHA10, RLBP1, NMB, GSTO1, PCCB, CD46, ADAM10, TSPAN2, FOXO3, METTL21A, MYO5A, NDUFA2, TADA1, RHBDL3, SF3B1, CPT1C, FANCL, TMPRSS5, UBE3B, TOM1L2, GID4, COA8, SLC39A8, ZSCAN2, HNRNPA0, ANKRD36, ZSCAN23, MTHFR, C12orf76, HSBP1L1, OGFOD2, HAPLN4, ZNF184, DRG2, ELAC2, PCDHGB2, CHRNA5, AKT3, CHADL, PTK6, PCDHA12, SPECC1, PRMT7, SRA1, APBA1, XKR6, PEPD, SACK1D, XPNPEP3, FOXN2, TRIM8, CXXC5, FTCDNL1, CYP2D6, ARL6IP4, PSMA4, SPG7, ZNF281, PCDHA3, DNAJC19, ZCCHC7, HYKK, CCDC62, KIFBP, WDR73, RANGAP1, WNT3, PCDHA6, GATAD2A, POM121L2, INA, BAK1, ITIH4, ARL3, SOWAHC, AS3MT, DYNC1I2, TSSK6, CRHR1, ANKRD27, TMEM170B, YWHAB, POLG, PPP1R13B, SLC4A1AP, ZKSCAN3, ACADS, SPPL3, HARS2, LY6H, TYW5, NRBF2, KCNN3, MSRA, PTBP2, DCLK3, PCDHA8, CRTC2, PPP3R1, SFMBT1, NUP50, NDST3, SYT13, SH3RF1, SPHKAP, SOSTDC1, RTKN2, DRC3, P2RX4, CDK2AP1, GNG7, NEK4, SORCS3, GLT8D1, CALN1, ZDHHC8, RASSF1, PLCB2, GCH1, ANKRD45, PCDHA9, STK4, KIAA0930, NGEF, YWHAG, VPS45, LRRC4B, RGS6, GLYCTK, CHRNA2, MCHR1, PTN, OR2B8, GFOD2, MINDY2, RCBTB1, NDUFA6, CNNM2, EEF1A2, NAGA, HACE1, MRPS33, PCDHA13, PTER, FOCAD, BTN3A2, SYN2, PPM1M, MKNK1, CHST2, JKAMP, LSM1, METAP1D, PCNX1, TBX6, ASPHD1, POLR3H, SNTG2, LIN28B, CEBPZ, ZC3H7B, GIGYF1, PPP2R2B, SLC45A1, NUCB2, CERS5, CTNNA1, SLC8A3, CORO7, LETM2, RAB8B, TMEM219, NEURL1, NMUR2, PCDHA5, EVI5, LONRF1, SLC9B1, FANCA, PCDHGA6, TNKS, TM6SF2, CDH13, PLCL1, IK, SNORC, IRF3, TEK, FBXW4, BAG5, MAPK3, CDIP1, ZMAT2, C5orf63, SNAP91, CLDN10, CALHM2, NDRG4, JRK, CNTN4, BORCS7, LTF, DNAJA3, FLRT1, CLCN3, TSNARE1, PTPRU, THOC7, FAM184A, CYSTM1, GSDME, SETD6, CACNB2, NAPRT, PPP4C, PCDHA11, GPN1, L3MBTL2, PRKD3, SEPTIN10, NT5C2, DDHD2, ZSCAN31, TRPS1, ALMS1, WBP2NL, CISD2, NT5DC2, STXBP4, EIF5, STOX1, DUS2, REEP2, HIP1R, CUL3, ARSA, CENPM, ASAP1, EMC2, PCDHA7, PSMD6, GOLGA6L4, PBRM1, NWD2, EMB, MLXIP, ABCB9, MGAT3, PMVK, PSCA

Column: 41398_2026_4198_MOESM2_ESM.xlsx-Supplementary_Data_File_6-Unnamed_16
Genes (281): KIAA0930, IK, GFOD2, SRR, PCCB, MAPK3, MSRA, TBX6, IRF3, ZSCAN23, VRK2, ZDHHC8, ELAC2, GSDME, GIGYF1, LETM2, LSM1, NT5DC2, SNAP91, PBRM1, ADAM10, TRARG1, NDST3, NEURL1, KCNN3, FANCA, ABCC8, NRBF2, PTK6, SLC45A1, KCNQ5, NMB, ITIH4, LY6H, AKT3, L3MBTL2, SLC4A1AP, DRG2, FTCDNL1, HYAL3, STOX1, FOCAD, NUP50, PLXNA2, SORCS3, MMAB, DPP4, OGFOD2, ZKSCAN3, GID4, RANGAP1, PTN, DCLK3, TOM1L2, LIN28B, PCDHA12, MKNK1, HSBP1L1, PLCL1, STK4, PSMD6, ZNF804A, ARL3, SPECC1, CDK2AP1, CSDC2, NDUFA6, TRIM8, CRHR1, CENPM, FBXW4, CISD2, DUS2, ZNF281, PRMT7, BAK1, PLCB2, ANKRD36, XPNPEP3, SACK1D, CHRNA5, TMPRSS5, SOSTDC1, ANKRD31, SF3B1, THOC7, CLCN3, SYN2, YWHAB, PCDHA8, RANBP10, LRRC4B, SLC8A3, TRPS1, SEPTIN10, RFTN2, EMB, CYSTM1, RFT1, PMVK, EIF5, ANKRD27, PPP2R2B, PCDHA2, TADA1, GOLGA6L4, RHBDL3, CRTC2, CD46, BDH2, NAPRT, LTF, MTHFR, HIP1R, SNTG2, NWD2, WNT3, EMC2, CERS5, MCHR1, FOXN2, PCDHA3, SPG7, SH3RF1, PCDHA13, CPT1C, ZNF365, MYO5A, PSCA, XKR6, CALN1, GPN1, SLC9B1, ARL6IP4, ZNF184, TSPAN2, HNRNPA0, TSNARE1, MTRFR, DDHD2, TMEM170B, APBA1, PCDHA10, RCBTB1, GLT8D1, SNORC, ZSCAN2, JRK, NUCB2, ASPHD1, PEPD, PCDHA6, ZCCHC7, YPEL3, PTBP2, PPP3R1, SNX19, CTNNA1, PCDHGB2, FOXO3, KIAA0319, DNAJA3, PSMA4, CDIP1, SFMBT1, NEK4, FANCL, KANSL1, PTPRU, ZSCAN31, SOWAHC, MINDY2, TEK, PCDHA7, SRA1, KCTD13, METAP1D, NDUFA2, POLG, BAG5, DRC3, HYKK, PCNX1, CNNM2, CCDC62, RTKN2, RLBP1, VPS45, FAM184A, JKAMP, METTL21A, CYP2D6, CALHM2, HAPLN4, AS3MT, ASAP1, NT5C2, CACNB2, CLDN10, CORO7, RGS6, MGAT3, RASIP1, INA, CEBPZ, ZMAT2, SETD6, PPM1M, SYT13, TMEM219, SPPL3, COA8, CHST2, RASSF1, PCDHA11, NAGA, LONRF1, TM6SF2, ZC3H7B, PPP1R13B, IMMP2L, FLRT1, OR2B8, QPCT, NMUR2, GCH1, PCDHB3, ANKRD45, GLYCTK, PPP4C, SLC25A17, REEP2, NDRG4, TNKS, STXBP4, DNAJC19, CNTN4, CHADL, NGEF, C12orf76, CUL3, GNG7, MLXIP, BTN3A2, MRPS33, GSTO1, WBP2NL, DYNC1I2, SPHKAP, ABCB9, C5orf63, TSSK6, PCDHGA6, ALMS1, PCDHA9, SLC39A8, UBE3B, KIFBP, FUT9, ARSA, PCDHA5, CDH13, BORCS7, RBM26, PTER, WDR73, EEF1A2, HARS2, EVI5, HACE1, PRKD3, TYW5, CHRNA2, POLR3H, PLK2, CNRIP1, CD14, GATAD2A, ACADS, RAB8B, P2RX4

Column: 41398_2026_4198_MOESM2_ESM.xlsx-Supplementary_Data_File_6-Unnamed_23
Genes (280): NMB, ARSA, PBRM1, CDIP1, TAOK2, REEP2, HACE1, TOM1L2, BAK1, KANSL1, GID4, SPHKAP, MSRA, CISD2, NUP50, KIAA0930, TRPS1, ZNF184, SLC8A3, CACNA1I, ZNF281, ABCB9, ZC3H7B, PRMT7, STXBP4, QPCT, PCDHA12, FAM184A, CD14, KIFBP, SLC45A1, RANBP10, HSPA9, PCDHA10, ELAC2, ZCCHC7, LETM2, CNRIP1, EIF5, P2RX4, ABCC8, ALMS1, PSMD6, ASAP1, PCDHA6, NAPRT, WNT3, PMVK, BAP1, MLXIP, CSDC2, CERS6, MTRFR, L3MBTL2, ANKRD27, SPG7, METTL21A, UBE3B, PCDHA5, PTER, PCDHA13, TSNARE1, CNNM2, GFOD2, VPS45, HAPLN4, SETD6, DRG2, TMPRSS5, PCNX1, DUS2, GIGYF1, RHBDL3, DYNC1I2, MYO5A, ZNF804A, PLCB2, PSMA4, RCBTB1, COA8, METAP1D, MINDY2, NT5C2, GCH1, WBP2NL, RFTN2, PCCB, NDUFA6, JRK, CRTC2, TSPAN2, MAPK3, GPN1, SLC9B1, XPNPEP3, CXXC5, NDRG4, ZNF407, NGEF, ZDHHC8, PTN, ANKRD36, RTKN2, PCDHA11, DPP4, SLC4A1AP, SLC39A8, ITIH4, NUCB2, EVI5, PPM1M, MGAT3, HNRNPA0, CACNB2, ANKRD45, TMEM170B, SRR, EMC2, MTHFR, ZSCAN31, TNKS, TADA1, STOX1, GLT8D1, KCNN3, RAB8B, JKAMP, ZSCAN23, DRC3, FUT9, ACADS, ZSCAN2, FBXW4, MKNK1, DDHD2, FLRT1, IMMP2L, ACTR5, WDR73, RABGAP1L, EMB, XKR6, HYKK, ASPHD1, PCDHA7, ARL3, NWD2, C12orf76, SFMBT1, AS3MT, BORCS7, CDH13, CHADL, RANGAP1, ADAM10, NDST3, PCDHGB2, HSBP1L1, TRIM8, C3orf49, PCDHA3, CNTN4, HFE, GNG7, SNX19, FOXN2, AKT3, C5orf63, APBA1, TMEM219, LONRF1, BTN3A2, SF3B1, ARL6IP4, HARS2, SH3RF1, SPPL3, CERS5, TRPC4, NT5DC2, NRBF2, PPP4C, SNORC, STK4, MAD1L1, BDH2, PCDHA9, PTPRU, PLK2, DOC2A, TFR2, NEURL1, ORC5, PPP1R13B, LRP1B, SNAP91, CTNNA1, SOWAHC, LSM1, RFT1, RASIP1, CCDC62, CDK2AP1, CUL3, SLC25A17, SYT13, FANCL, RBM26, FTCDNL1, SNTG2, SOSTDC1, EFHD1, LRRC4B, CALN1, RNF38, VRK2, PLCL1, FAM53C, DNAJA3, DCLK3, CALHM2, CD46, OGFOD2, GOLGA6L4, CPT1C, YWHAB, CHST2, GATAD2A, GSTO1, CEBPZ, SEPTIN10, NAGA, MRPS33, NEK4, PRKD3, HYAL3, TYW5, POLR3H, PPP2R2B, IK, TEK, RGS6, SPECC1, GSDME, HIP1R, IRF3, PCDHB3, PCDHA8, POLG, EEFSEC, FOXO3, ZMAT2, NDUFA2, BAG5, ZKSCAN3, PTBP2, FOCAD, CYSTM1, PEPD, THOC7, KCNQ5, SORCS3, CHRNA2, CLCN3, GSDMD, MMAB, DNAJC19, LY6H, EEF1A2, SRA1, LNX2, RALGPS1, RLBP1, PLXNA2, FANCA, CRHR1, INA, MCHR1, CORO7, YPEL3
